Gene lists read by software from the paper's tables and supplementary files (Rummagene). Names were converted to human gene symbols, whatever the organism studied; row order is not kept.

Genes (1161): AASS, ABCC4, ABCD1, ABCD3, ABCE1, ABHD3, ACADSB, ACER3, ACO1, ACOXL, ACTA1, ACTA2, ACTR1A, ACVR2B, ADAM8, ADAMTS12, ADAMTS15, ADAMTS16, ADAMTS2, ADAMTSL2, ADCY2, ADD2, ADGRB1, ADGRL3, ADGRL4, ADM, ADPRS, ADRA1D, ADRA2B, ADSS2, AEBP1, AGO1, AGPAT3, AGPAT5, AGRN, AGTPBP1, AHNAK, AHSP, AIDA, AIF1, AK3, AKAP1, AKAP12, AKIRIN1, AKNA, AKR1C3, AKT3, ALDH1A3, ALG6, AMIGO2, AMOTL1, ANKRD1, ANKRD24, ANKRD27, ANKRD52, ANKRD65, ANTXR2, AP1AR, AP1M1, AP1M2, AP1S2, APCDD1, APCDD1L, APELA, APH1A, APH1B, APLN, APLNR, APOL2, ARC, ARHGDIA, ARHGEF19, ARL5A, ARL5B, ARPC5L, ARSI, ARTN, ASPH, ASS1, ASXL1, ATAD5, ATCAY, ATF7IP, ATP11B, ATP11C, ATP13A3, ATP1B2, B3GALT5, B3GALT6, B3GAT1, B3GNT2, B3GNT3, B3GNT7, BAP1, BBLN, BBS10, BBS9, BCAM, BCAS3, BCHE, BCL6B, BCL7C, BET1, BET1L, BEX1, BHLHE40, BHLHE41, BICD1, BMP4, BMP7, BMPR1A, BRINP1, BSPRY, C11orf58, C1QL1, C1QL2, C1QTNF12, C1QTNF6, C1orf210, C1orf226, C21orf91, C2CD4B, C2CD4C, C2CD5, C5orf58, C9orf40, CA14, CA4, CABIN1, CABLES1, CACNG4, CALB1, CAMK2D, CAMK2N1, CAMKMT, CAPN6, CARD11, CASK, CAVIN1, CAVIN3, CAVIN4, CBLC, CBR3, CCDC152, CCDC85B, CCKBR, CCL26, CCM2, CCN2, CCND2, CCNJL, CCNYL1, CCSAP, CD164L2, CD24, CD248, CD2AP, CD4, CD55, CD70, CD82, CD9, CDA, CDC42BPA, CDC42BPG, CDC42EP1, CDC42EP2, CDC50A, CDC50B, CDC73, CDCP1, CDH1, CDH2, CDH8, CDK1, CDKN1B, CDR2L, CEBPD, CEBPZ, CENPB, CENPQ, CER1, CFAP97, CFD, CGGBP1, CGN, CGNL1, CHCHD2, CHGA, CHML, CHMP2B, CHMP5, CHP2, CHST2, CHST7, CHSY1, CIMAP3, CITED2, CLDN12, CLDN23, CLDN3, CLDN4, CLIC4, CLIP2, CLU, CMTM3, CNN1, CNTFR, CNTNAP2, COCH, COL1A1, COL1A2, COL23A1, COL2A1, COL5A1, COL5A2, COL8A1, COL9A2, COL9A3, COLGALT2, COMMD8, CORO2B, CPNE7, CPQ, CPXM1, CPZ, CREG1, CRIPTO, CRTC3, CRYBA4, CRYBB1, CSDE1, CSF1, CSGALNACT2, CSNK1D, CSPG4, CST1, CST6, CTIF, CTSH, CTSK, CTSV, CXADR, CXCL14, CXXC5, CYB561, CYCS, CYGB, CYP26A1, CYP27A1, CYP2S1, CYRIA, DAB2IP, DACT1, DAPK3, DARS1, DAZL, DBNDD1, DCHS1, DCLK1, DCP2, DCXR, DDIT4, DDX21, DDX3X, DEK, DEPDC1B, DESI2, DEXI, DGAT2, DHRS3, DHTKD1, DIAPH2, DISP1, DLK1, DNA2, DNAJB14, DNAJB5, DNAJC10, DNAJC15, DPEP1, DPEP3, DPPA2, DPY19L4, DRAXIN, DRD4, DSC2, DSCC1, DSG2, DUSP16, DUSP5, DUSP6, E2F1, ECHDC3, ECT2, EDN1, EFNB1, EFNB2, EIF2AK2, ELK3, ELMO1, ELMO3, ELOVL4, ELOVL5, EMB, EMC10, EMILIN1, ENPP5, ENTPD2, EPHA2, EPHB3, ERLIN2, ERO1A, ESF1, ESYT2, ETAA1, ETNK2, ETV4, ETV5, ETV6, EVA1B, EXOSC4, EXT1, EXTL3, F2RL1, FA2H, FABP5, FABP7, FADD, FADS3, FAM110A, FAM131B, FAM131C, FAM168B, FAM199X, FAM229B, FAM241B, FAM3C, FASN, FAT3, FBLIM1, FBLL1, FBN1, FBXL19, FEM1A, FERMT2, FEZ1, FEZF1, FGF18, FGF19, FGF2, FGFR1OP2, FGFR2, FGFR3, FGFR4, FKBP10, FLI1, FOCAD, FOLR1, FOSL1, FOXB1, FOXH1, FOXI3, FRAT2, FRMD4A, FRZB, FST, FXYD6, FZD2, FZD5, FZD7, FZD8, G2E3, G3BP2, GABRB3, GABRP, GADD45G, GAL, GALM, GALNT1, GALNT10, GALNT12, GALNT18, GALNT3, GAS6, GATM, GBX2, GCC2, GCNT1, GDF15, GJA1, GLO1, GLT1D1, GLTP, GMFB, GNA13, GNA14, GNG10, GNG11, GNG2, GNG4, GNPNAT1, GNPTAB, GOLIM4, GOLPH3, GOLT1B, GPC3, GPC4, GPC6, GPN3, GPR143, GPR153, GPR160, GPR161, GPR3, GPR63, GRB10, GRHL2, GRM4, GRPR, GSDME, GSN, GSTO1, GTF2A1, GTF2E2, GULP1, GXYLT1, GYPC, H1-0, H2AJ, HACD1, HCN4, HDAC7, HELLS, HENMT1, HESX1, HGSNAT, HIPK1, HLA-DQB1, HMOX1, HMX2, HNRNPDL, HOOK1, HPDL, HRH2, HS3ST4, HS6ST1, HS6ST2, HSD17B12, HSPA13, HSPA1A, HSPB8, HTR1D, HTRA1, HTT, HYAL1, IARS2, ID1, ID2, ID4, IDO1, IER2, IER3, IER5, IFITM1, IGDCC3, IGF2BP3, IGFBP2, IGFBP4, IGFBP5, IGFBP7, IGSF21, IKBKB, IL17RD, IMPA1, IMPACT, INKA1, INPP5F, INPPL1, INSR, IP6K1, IP6K3, IQSEC1, IRF2BPL, IRX1, IRX2, ISLR, ISLR2, ITGA5, ITLN2, ITM2B, ITPKB, ITPRIP, JADE3, JAKMIP2, JOSD1, JPH4, JRKL, JUN, JUND, KAZALD1, KCNF1, KCNG3, KCNJ4, KCNK1, KCNK12, KCNK17, KCNK6, KCNMB4, KCNS3, KCTD15, KCTD20, KCTD6, KDM6A, KIAA1217, KIFC3, KIRREL1, KIT, KLF11, KLF15, KLHDC7A, KLHL15, KLHL23, KLHL4, KLRG2, KNDC1, KPNA3, KRAS, KRT19, KTN1, L1TD1, L2HGDH, LAD1, LAG3, LAMA5, LAMP2, LAPTM4B, LARGE2, LAYN, LBR, LCN10, LDHD, LGALS1, LHFPL6, LHX5, LIMD2, LIMK1, LIN28A, LITAF, LMAN1, LMO1, LPAR6, LPL, LRATD2, LRFN3, LRP10, LRP8, LRRC40, LRRC55, LRRCC1, LRRN1, LRRN2, LSM10, LTB, LUZP2, LY6E, MACROH2A1, MAD2L1BP, MAGT1, MAL2, MAML1, MAML3, MAP1B, MAP3K11, MAP4, MAP4K3, MARCHF6, MARVELD1, MARVELD2, MARVELD3, MAST2, MCHR1, MCRIP1, MDFI, ME2, MED12, MED14, MED6, MEGF8, MFAP4, MFGE8, MFSD6L, MGST1, MIEF1, MIS18BP1, MMP14, MMP17, MMP2, MMP25, MMP9, MOB3B, MPHOSPH6, MRC2, MRPL57, MRS2, MSANTD3-TMEFF1, MSN, MSRB2, MSX2, MT1E, MT1F, MT1G, MT1H, MT1X, MT2A, MTARC1, MTDH, MTX3, MXD4, MYCN, MYF6, MYL7, MYO1D, MYO6, MYO9B, N4BP3, NAMPT, NCBP2AS2, NCOR2, NEBL, NECTIN3, NEFL, NEFM, NES, NFKBIE, NGF, NHLH2, NHSL2, NMI, NODAL, NPAS1, NPR1, NPTX2, NPW, NPY1R, NR6A1, NRP2, NSG1, NT5DC1, NTF4, NTM, NTS, NUFIP2, NUS1, NXT2, OAF, OBSCN, ODC1, OLFML3, OLIG1, OPN3, OPRL1, ORAI2, OSBPL8, OSCAR, OTULINL, OTX2, P2RY1, P3H2, P4HA1, PABPC1, PABPC3, PACS1, PAIP2B, PALD1, PALM3, PAMR1, PARD6A, PARVA, PAWR, PCDH18, PCDHGC3, PCMTD2, PCP4, PCSK9, PCYOX1, PCYT1B, PDE4B, PDGFB, PDGFRB, PDIA6, PDLIM1, PDLIM3, PDP1, PDS5A, PDZD8, PEA15, PEAK1, PELI2, PERP, PEX6, PGBD5, PGLS, PGPEP1, PGRMC2, PHACTR2, PHC2, PHETA1, PHETA2, PHLDA1, PI4K2B, PIGV, PIK3R2, PIK3R3, PIM1, PIP4K2B, PIR, PKDCC, PKIA, PKN2, PKNOX2, PKP3, PLAU, PLCL2, PLEKHB1, PLEKHB2, PLEKHG4B, PLEKHM2, PLEKHO1, PLIN2, PLP1, PLPP1, PLPP3, PLS1, PML, PNMA6A, PODXL, PPAT, PPIC, PPID, PPP1CC, PPP1R14B, PPP1R1A, PPP1R2, PPP1R3B, PPP1R3F, PPP1R9B, PPP2R2C, PPP2R5B, PRAG1, PRDM14, PRDX3, PRDX4, PRELID3B, PREX1, PRIMA1, PRKAR2B, PRMT2IP, PROS1, PRPS2, PRRX2, PRSS8, PSAT1, PSKH1, PSMC3, PSMD10, PTAR1, PTGES3, PTGFRN, PTN, PTPN13, PTPN14, PTPRJ, PTX3, PVALB, PXYLP1, PYDC1, QKI, R3HCC1, RAB17, RAB20, RAB22A, RAB28, RAB31, RAB32, RAB38, RAB5A, RABGAP1L, RABL6, RAP1GAP, RARA, RARG, RARRES2, RASD1, RASSF7, RAX, RB1CC1, RBBP8, RBM12B, RBM15B, RBM47, RBP7, RBPJ, RC3H2, RCN2, RDH8, REEP4, REEP5, REEP6, REPIN1, RESF1, RET, REXO1, RFC3, RFXAP, RGP1, RGS10, RGS3, RHBDD2, RHBDF1, RHOB, RHOH, RHOU, RHPN2, RIC8A, RIMOC1, RIN1, RLN2, RNASET2, RNF11, RNF138, RNF168, RNF212, RNF24, ROR2, RPIA, RPL39L, RRBP1, RSAD1, RTL5, RTN3, RUMY4, RYBP, RYK, S100A11, S100A13, S100A16, S100A6, SALL4, SAMD10, SAMHD1, SAP18, SARDH, SCAF1, SCAMP1, SCAND1, SCNN1A, SCRN2, SDC2, SDC3, SDHAF1, SDSL, SEC23A, SELENOF, SELENOP, SEMA3A, SEMA4A, SEMA4C, SEMA4D, SEMA5B, SEMA6A, SEMA6C, SEMA7A, SENP2, SERAC1, SERINC1, SERINC5, SERPINB1, SERPINB9, SERPINE1, SERPINF1, SERTAD1, SESN2, SESN3, SF3B4, SFN, SFRP5, SGCB, SGK1, SGPP1, SH2D3C, SH3GL2, SH3PXD2B, SHANK3, SHISA2, SHISA3, SHROOM3, SINHCAF, SIRT1, SIT1, SIX3, SIX6, SKA3, SKIC3, SKIDA1, SLC12A7, SLC16A1, SLC16A10, SLC19A2, SLC22A23, SLC25A13, SLC25A36, SLC25A4, SLC2A14, SLC30A1, SLC30A6, SLC30A7, SLC35A4, SLC35A5, SLC35F2, SLC36A4, SLC38A1, SLC39A10, SLC39A8, SLC43A2, SLC4A8, SLC52A3, SLC6A15, SLC71A1, SLC7A2, SLFN13, SMAGP, SMC5, SMG1, SMIM13, SMIM15, SMIM3, SMTNL2, SNAI3, SNAPC1, SNN, SNPH, SNX2, SNX25, SNX4, SNX6, SOCS7, SOWAHC, SOX2, SOX21, SOX3, SOX8, SOX9, SP5, SPART, SPATA18, SPATA20, SPATC1L, SPIN1, SPINK5, SPINT1, SPINT2, SPPL2A, SPRED2, SPRY1, SPRY2, SPRY4, SPSB4, SPTLC1, SPTSSB, SRGAP2, SRRD, SSH3, SSR1, ST14, ST3GAL2, ST6GALNAC5, STAM, STAT5A, STEAP3, STK26, STK40, STMN3, STOM, STON2, STRBP, STT3B, STXBP3, SUCLA2, SULF1, SUZ12, SVIL, SYN3, SYP, SYT11, SYT7, TAC3, TADA1, TAOK2, TBC1D16, TCEA1, TCERG1L, TCF7L1, TDRP, TENM3, TENT5B, TEP1, TERF1, TET1, TFAP2C, TFDP1, TFE3, TFPI2, TFRC, TGFBI, TGFBR1, THY1, TICRR, TLE1, TLNRD1, TM2D1, TM4SF1, TM9SF2, TM9SF3, TMA16, TMED2, TMED7, TMEM106B, TMEM125, TMEM128, TMEM151B, TMEM158, TMEM190, TMEM200A, TMEM200B, TMEM209, TMEM38B, TMEM41B, TMEM61, TMEM63A, TMEM64, TMEM87B, TMEM88, TMEM92, TMEM98, TMPRSS2, TMT1A, TMTC1, TMTC2, TMTC3, TMX1, TNFAIP1, TNFRSF19, TNFSF9, TNIK, TNKS2, TNNC1, TNPO1, TOB1, TOLLIP, TOM1, TOMM34, TP53, TP53I11, TPBGL, TPM1, TPST2, TRAM1, TRAM1L1, TRDN, TRIB1, TRIB2, TRIB3, TRIM22, TRIM24, TRIM56, TRIM71, TRNP1, TRPC6, TRPM7, TRPV4, TRUB1, TSHZ3, TSPAN2, TSPAN6, TTC9, TUBB4A, TUNAR, TWIST2, TWSG1, TXNDC16, UBA2, UBALD2, UBE2D1, UBE2T, UFL1, UGP2, ULK1, UNC13A, UNC93B1, UROD, USO1, USP3, USP44, USP54, USP9X, UST, UXS1, VAMP3, VAMP5, VASH1, VAT1L, VCP, VGF, VILL, VIM, VIPR1, VPS28, VSTM2L, VWA5A, VWC2, WBP1L, WDFY1, WDHD1, WDR86, WHAMM, WHRN, WNT5B, WSCD1, XPOT, YEATS4, ZBTB26, ZBTB40, ZCCHC3, ZDHHC13, ZDHHC2, ZDHHC22, ZFP36L2, ZHX2, ZIC3, ZMPSTE24, ZNF146, ZNF155, ZNF217, ZNF22, ZNF282, ZNF311, ZNF341, ZNF350, ZNF398, ZNF449, ZNF467, ZNF558, ZNF584, ZNF629, ZNF672, ZNF71, ZNF74, ZNF787, ZNRF3, ZYX
Column: 41467_2017_1744_MOESM7_ESM.xls-Sheet1-Unnamed_1
Caption: transcripts. Besides FABP7 and VIM, transcriptome analysis revealed that the steady-state levels of other 1**4**  Supplementary Data 4

Genes (134): ACTB, ACTN2, ACVR2B, AFP, ALB, AMOTL1, APCDD1, ASXL1, BMP4, BMP7, BMPR1A, BRINP1, CDC73, CDH2, CDX2, CER1, CITED2, CSDE1, CXCR4, DAB2IP, DACT1, DAPK3, DCHS1, DDC, DDIT4, DDX3X, DIS3, DPPA2, DPPA4, DRAXIN, ECT2, EFNB1, EFNB2, EIF1AX, EIF2A, EIF5A, EOMES, EPHA2, EPHA4, EPHB3, ETV5, EXOSC3, EXT1, FABP7, FERMT2, FGF2, FGF5, FGFR2, FGFR3, FGFR4, FOXH1, FRZB, FZD2, FZD5, FZD7, GAPDH, GATA4, GATA6, GFAP, GPC3, GPC4, GRB10, HTRA1, ID1, ID2, IER2, IGFBP2, IGFBP5, INKA1, INSR, KIT, MAP1B, MAP2, MDFI, MED12, MEGF8, MESP1, MSX1, NANOG, NEFL, NEFM, NES, NGF, NRP2, PAX6, PLP1, PLXND1, PTCH1, RARA, RARG, RBFOX3, ROR2, RYK, S100B, SALL4, SEMA3A, SEMA4A, SEMA4C, SEMA5B, SEMA6A, SEMA6C, SFRP5, SGK1, SLC1A3, SNAI2, SNPH, SOX1, SOX17, SOX2, SPIN1, SRGAP2, TBX5, TGFBR1, TH, TLE1, TMED2, TMEM64, TNIK, TNNT2, TPBGL, TRIM71, TRPC6, TUBB3, VGF, VIM, VWC2, WNT5B, XPO1, YBX1, YBX2, YBX3, ZFP42, ZHX2, ZNRF3
Column: 41467_2017_1744_MOESM11_ESM.xlsx-Sheet1-Unnamed_1
Caption: SybrGreen real-time qPCR experiments were performed with a 1:20 dilution of cDNA using a CFC3**8**  Supplementary Data 8

Genes (1252): A1BG, AASS, ABCC4, ABCD1, ABCD3, ABCE1, ABHD3, ACADSB, ACER3, ACO1, ACOXL, ACTA1, ACTA2, ACTR1A, ACVR2B, ADAM8, ADAMTS12, ADAMTS15, ADAMTS16, ADAMTS2, ADAMTS8, ADAMTSL2, ADCY2, ADD2, ADGRB1, ADGRL3, ADGRL4, ADM, ADPRS, ADRA1D, ADRA2B, ADSS2, AEBP1, AGO1, AGPAT3, AGPAT5, AGRN, AGTPBP1, AHNAK, AHSP, AIDA, AIF1, AK3, AKAP1, AKAP12, AKIRIN1, AKNA, AKR1C3, AKT3, ALDH1A3, ALG6, AMIGO2, AMOTL1, ANKRD1, ANKRD24, ANKRD27, ANKRD52, ANKRD65, ANTXR2, AP1AR, AP1M1, AP1M2, AP1S2, APCDD1, APCDD1L, APELA, APH1A, APH1B, APLN, APLNR, APOL2, ARAP3, ARC, ARHGDIA, ARHGEF19, ARL5A, ARL5B, ARPC5L, ARSI, ARTN, ASB13, ASPH, ASS1, ASXL1, ATAD5, ATCAY, ATF7IP, ATP11B, ATP11C, ATP13A3, ATP1B2, B3GALT5, B3GALT6, B3GAT1, B3GNT2, B3GNT3, B3GNT7, BAP1, BBLN, BBS10, BBS9, BCAM, BCAS3, BCHE, BCL6B, BCL7C, BET1, BET1L, BEX1, BGN, BHLHE40, BHLHE41, BICD1, BLACAT1, BMP4, BMP7, BMPR1A, BRINP1, BSPRY, C11orf58, C1QL1, C1QL2, C1QTNF12, C1QTNF6, C1orf210, C1orf226, C21orf91, C2CD4B, C2CD4C, C2CD5, C5orf58, C9orf40, CA14, CA4, CABIN1, CABLES1, CACNG4, CALB1, CAMK2D, CAMK2N1, CAMK2N2, CAMKMT, CAPN6, CARD11, CASK, CAVIN1, CAVIN3, CAVIN4, CBLC, CBR3, CCDC152, CCDC85B, CCDC92B, CCKBR, CCL26, CCM2, CCN2, CCND2, CCNJL, CCNYL1, CCSAP, CD164L2, CD24, CD248, CD2AP, CD4, CD55, CD70, CD82, CD9, CDA, CDC42BPA, CDC42BPG, CDC42EP1, CDC42EP2, CDC50A, CDC50B, CDC73, CDCP1, CDH1, CDH10, CDH2, CDH6, CDH8, CDK1, CDKN1B, CDR2L, CEBPD, CEBPZ, CEMIP2, CENPB, CENPQ, CER1, CFAP97, CFD, CGGBP1, CGN, CGNL1, CHCHD2, CHD9NB, CHGA, CHML, CHMP2B, CHMP5, CHP2, CHST2, CHST7, CHSY1, CIMAP3, CITED2, CLDN12, CLDN23, CLDN3, CLDN4, CLIC4, CLIP2, CLU, CMTM3, CNFN, CNN1, CNTFR, CNTNAP2, COCH, COL1A1, COL1A2, COL23A1, COL2A1, COL5A1, COL5A2, COL8A1, COL9A2, COL9A3, COLGALT2, COMMD8, CORO2B, CPNE2, CPNE7, CPQ, CPXM1, CPZ, CRABP1, CRABP2, CREG1, CRIPTO, CRIPTO3, CRTC3, CRYBA4, CRYBB1, CSDE1, CSF1, CSGALNACT2, CSNK1D, CSPG4, CST1, CST6, CTIF, CTSH, CTSK, CTSV, CUX1, CXADR, CXCL14, CXXC5, CYB561, CYCS, CYGB, CYP26A1, CYP27A1, CYP2S1, CYRIA, DAB2IP, DACT1, DAPK3, DARS1, DAZL, DBNDD1, DCHS1, DCLK1, DCP2, DCXR, DDIT4, DDX21, DDX3X, DEK, DEPDC1B, DESI2, DEXI, DGAT2, DHRS3, DHTKD1, DIAPH2, DISP1, DLK1, DNA2, DNAJB14, DNAJB5, DNAJC10, DNAJC15, DPEP1, DPEP3, DPPA2, DPY19L4, DRAM2, DRAXIN, DRD4, DSC2, DSCC1, DSG2, DUSP16, DUSP5, DUSP6, DYSF, E2F1, ECHDC3, ECT2, EDN1, EFNB1, EFNB2, EIF2AK2, ELK3, ELMO1, ELMO3, ELOVL1, ELOVL4, ELOVL5, EMB, EMC10, EMILIN1, EMP3, EMX1, ENPP5, ENTPD2, EPHA2, EPHA4, EPHB3, ERLIN2, ERMP1, ERO1A, ERVH48-1, ESF1, ESYT2, ETAA1, ETNK2, ETV4, ETV5, ETV6, EVA1B, EXOSC4, EXT1, EXTL3, F2RL1, FA2H, FABP5, FABP7, FADD, FADS3, FAM110A, FAM131B, FAM131C, FAM168B, FAM199X, FAM20C, FAM229B, FAM241B, FAM3C, FASN, FAT3, FBLIM1, FBLL1, FBN1, FBXL19, FEM1A, FERMT2, FEZ1, FEZF1, FGF18, FGF19, FGF2, FGFR1OP2, FGFR2, FGFR3, FGFR4, FILIP1, FKBP10, FLI1, FOCAD, FOLR1, FOSL1, FOXB1, FOXH1, FOXI3, FRAT2, FRMD4A, FRZB, FSCN1, FST, FXYD6, FZD2, FZD5, FZD7, FZD8, G2E3, G3BP2, GABRB3, GABRP, GADD45G, GAL, GALM, GALNT1, GALNT10, GALNT12, GALNT18, GALNT3, GAS6, GATM, GBX2, GCC2, GCNT1, GDF15, GJA1, GLO1, GLT1D1, GLTP, GMFB, GNA12, GNA13, GNA14, GNG10, GNG11, GNG2, GNG4, GNPNAT1, GNPTAB, GOLIM4, GOLPH3, GOLT1B, GPC3, GPC4, GPC6, GPN3, GPR143, GPR153, GPR160, GPR161, GPR3, GPR63, GRB10, GRHL2, GRM4, GRPR, GSDME, GSN, GSTO1, GTF2A1, GTF2E2, GULP1, GXYLT1, GYPC, H1-0, H2AJ, HACD1, HCN4, HDAC7, HELLS, HENMT1, HESX1, HGSNAT, HIPK1, HLA-DQB1, HMOX1, HMX2, HNRNPDL, HOOK1, HPDL, HRH2, HS3ST4, HS6ST1, HS6ST2, HSD17B12, HSPA13, HSPA1A, HSPB8, HTR1D, HTRA1, HTT, HYAL1, IARS2, ID1, ID2, ID4, IDO1, IER2, IER3, IER5, IFITM1, IGDCC3, IGF2BP3, IGFBP2, IGFBP4, IGFBP5, IGFBP7, IGFBPL1, IGSF21, IKBKB, IL17RD, IMMP1L, IMPA1, IMPACT, INKA1, INPP5F, INPPL1, INSR, IP6K1, IP6K3, IQGAP1, IQSEC1, IRF2BPL, IRX1, IRX2, ISG15, ISLR, ISLR2, ITGA3, ITGA5, ITLN2, ITM2B, ITPKB, ITPRIP, JADE3, JAKMIP2, JOSD1, JPH4, JRKL, JUN, JUND, KAZALD1, KCNF1, KCNG3, KCNJ4, KCNK1, KCNK12, KCNK17, KCNK6, KCNMB4, KCNS3, KCTD15, KCTD20, KCTD6, KDM6A, KIAA1217, KIF1A, KIFC3, KIRREL1, KIT, KLF11, KLF15, KLHDC7A, KLHL15, KLHL4, KLRG2, KNDC1, KPNA3, KRAS, KRT19, KTN1, L1TD1, L2HGDH, LAD1, LAG3, LAMA5, LAMP2, LAPTM4B, LARGE2, LAYN, LBR, LCN10, LDHD, LGALS1, LHFPL6, LHX5, LIMD2, LIMK1, LIN28A, LITAF, LMAN1, LMO1, LPAR6, LPL, LRATD2, LRFN3, LRIG2, LRP10, LRP4, LRP8, LRRC40, LRRC55, LRRCC1, LRRN1, LRRN2, LSM10, LTB, LUZP2, LY6E, MACROH2A1, MAD2L1BP, MAGT1, MAL2, MAML1, MAML3, MAN2A1, MAP1B, MAP3K11, MAP4, MAP4K3, MAP7D1, MARCHF3, MARCHF6, MARVELD1, MARVELD2, MARVELD3, MAST2, MCHR1, MCRIP1, MDFI, ME2, MED12, MED14, MED6, MEGF8, MFAP4, MFGE8, MFSD6L, MGAT5B, MGST1, MIEF1, MIS18BP1, MLPH, MMP14, MMP17, MMP2, MMP25, MMP9, MOB3B, MPHOSPH6, MRC2, MRPL57, MRS2, MSN, MSRB2, MSX2, MT1E, MT1F, MT1G, MT1H, MT1X, MT2A, MTARC1, MTDH, MTX3, MVB12B, MXD4, MYCN, MYF6, MYL7, MYO1D, MYO6, MYO9B, N4BP3, NAMPT, NBPF1, NCBP2AS2, NCOR2, NDRG1, NEBL, NECTIN3, NEFL, NEFM, NES, NFKBIE, NGF, NHLH2, NHSL2, NMI, NODAL, NOP56, NPAS1, NPFFR2, NPPB, NPR1, NPTX2, NPW, NPY1R, NR6A1, NRP2, NSG1, NT5DC1, NTF4, NTM, NTS, NUFIP2, NUS1, NXPH4, NXT2, OAF, OBSCN, ODC1, OLFML3, OLIG1, OPN3, OPRL1, ORAI2, OSBPL8, OSCAR, OTULINL, OTX2, P2RY1, P3H2, P3H4, P4HA1, PABPC1, PABPC3, PACS1, PAIP2B, PALD1, PALM3, PAMR1, PARD6A, PARVA, PAWR, PCDH18, PCDHGC3, PCMTD2, PCNX3, PCP4, PCSK9, PCYOX1, PCYT1B, PDE4B, PDGFB, PDGFRB, PDIA6, PDLIM1, PDLIM3, PDP1, PDS5A, PDZD8, PEA15, PEAK1, PELI2, PERP, PEX6, PGBD5, PGLS, PGPEP1, PGRMC2, PHACTR2, PHC2, PHETA1, PHETA2, PHLDA1, PI4K2B, PIGV, PIK3R2, PIK3R3, PIM1, PIP4K2B, PIR, PKDCC, PKIA, PKN2, PKNOX2, PKP3, PLA2G4C, PLAU, PLCL2, PLEKHB1, PLEKHB2, PLEKHG4B, PLEKHM2, PLEKHO1, PLIN2, PLP1, PLPP1, PLPP3, PLS1, PLXND1, PML, PNMA6A, PODXL, PPAT, PPIC, PPID, PPP1CC, PPP1R14B, PPP1R18, PPP1R1A, PPP1R2, PPP1R3B, PPP1R3F, PPP1R9B, PPP2R2C, PPP2R5B, PRAG1, PRDM14, PRDX3, PRDX4, PRELID3B, PREX1, PRIMA1, PRKAR2B, PRMT2IP, PRODH, PROS1, PRPS2, PRRX2, PRSS8, PSAT1, PSKH1, PSMC3, PSMD10, PTAR1, PTCH1, PTGES3, PTGFRN, PTH2, PTN, PTPN13, PTPN14, PTPRJ, PTX3, PVALB, PXDC1, PXYLP1, PYDC1, QKI, R3HCC1, RAB17, RAB20, RAB22A, RAB28, RAB31, RAB32, RAB38, RAB3C, RAB5A, RABGAP1L, RABL6, RAP1GAP, RARA, RARG, RARRES2, RASD1, RASSF7, RAX, RB1CC1, RBBP8, RBM12B, RBM15B, RBM47, RBP7, RBPJ, RC3H2, RCN2, RDH8, RECK, REEP4, REEP5, REEP6, REPIN1, RESF1, RET, REXO1, RFC3, RFXAP, RGP1, RGS10, RGS3, RHBDD2, RHBDF1, RHOB, RHOH, RHOU, RHPN2, RIC8A, RIMOC1, RIN1, RLN2, RNASET2, RNF11, RNF138, RNF168, RNF187, RNF212, RNF24, ROR2, RPIA, RPL39L, RPTOR, RRBP1, RSAD1, RTL5, RTN3, RUMY4, RYBP, RYK, S100A11, S100A13, S100A16, S100A6, SALL4, SAMD10, SAMD4B, SAMHD1, SAP18, SARDH, SCAF1, SCAMP1, SCAND1, SCGB3A2, SCNN1A, SCRN2, SDC2, SDC3, SDHAF1, SDSL, SEC23A, SELENOF, SELENOP, SEMA3A, SEMA4A, SEMA4C, SEMA4D, SEMA5B, SEMA6A, SEMA6C, SEMA7A, SENP2, SERAC1, SERINC1, SERINC5, SERPINB1, SERPINB9, SERPINE1, SERPINF1, SERTAD1, SESN2, SESN3, SF3B4, SFN, SFRP5, SFXN5, SGCB, SGK1, SGPP1, SH2D3C, SH3GL2, SH3PXD2B, SHANK3, SHISA2, SHISA3, SHROOM3, SINHCAF, SIRT1, SIT1, SIX3, SIX6, SKA3, SKIC3, SKIDA1, SLC11A2, SLC12A7, SLC16A1, SLC16A10, SLC17A9, SLC19A2, SLC22A23, SLC25A13, SLC25A36, SLC25A4, SLC2A14, SLC30A1, SLC30A3, SLC30A6, SLC30A7, SLC35A4, SLC35A5, SLC35F2, SLC36A4, SLC38A1, SLC39A10, SLC39A8, SLC43A2, SLC45A3, SLC4A8, SLC52A3, SLC66A2, SLC6A15, SLC71A1, SLC7A2, SLFN13, SMAGP, SMARCA4, SMC5, SMG1, SMIM1, SMIM13, SMIM15, SMIM3, SMTNL2, SNAI3, SNAPC1, SNN, SNPH, SNX2, SNX25, SNX4, SNX6, SOCS7, SOWAHC, SOX2, SOX21, SOX3, SOX8, SOX9, SP5, SPART, SPATA18, SPATA20, SPATC1L, SPIN1, SPINK5, SPINT1, SPINT2, SPMIP5, SPPL2A, SPRED2, SPRY1, SPRY2, SPRY4, SPSB4, SPTBN4, SPTLC1, SPTSSB, SRGAP2, SRRD, SSC4D, SSH3, SSR1, ST14, ST3GAL2, ST6GALNAC5, STAM, STAT5A, STEAP3, STK26, STK40, STMN3, STOM, STON2, STRA6, STRBP, STT3B, STXBP3, SUCLA2, SULF1, SUZ12, SVIL, SYN3, SYP, SYT11, SYT7, TAC3, TADA1, TAOK2, TBC1D16, TCEA1, TCERG1L, TCF7L1, TDRP, TENM3, TENT5B, TEP1, TERF1, TESK1, TET1, TFAP2C, TFDP1, TFE3, TFF3, TFPI2, TFRC, TGFBI, TGFBR1, TGFBR3L, THY1, TICRR, TLE1, TLL2, TLNRD1, TM2D1, TM4SF1, TM9SF2, TM9SF3, TMA16, TMC4, TMED2, TMED7, TMEM106B, TMEM125, TMEM128, TMEM151B, TMEM158, TMEM160, TMEM190, TMEM200A, TMEM200B, TMEM209, TMEM38B, TMEM41B, TMEM54, TMEM61, TMEM63A, TMEM64, TMEM87B, TMEM88, TMEM92, TMEM98, TMPRSS2, TMT1A, TMTC1, TMTC2, TMTC3, TMX1, TNFAIP1, TNFRSF10B, TNFRSF19, TNFSF9, TNIK, TNKS2, TNNC1, TNPO1, TOB1, TOLLIP, TOM1, TOMM34, TOMM40L, TP53, TP53I11, TPBGL, TPGS1, TPM1, TPST2, TRAM1, TRAM1L1, TRDN, TRIB1, TRIB2, TRIB3, TRIM22, TRIM24, TRIM56, TRIM71, TRNP1, TRPC6, TRPM7, TRPV4, TRUB1, TSHZ3, TSPAN2, TSPAN6, TTC9, TUBB4A, TUNAR, TWIST2, TWSG1, TXNDC16, UBA2, UBA7, UBALD2, UBE2D1, UBE2T, UFL1, UGP2, ULK1, UNC13A, UNC93B1, UROD, USO1, USP3, USP44, USP54, USP9X, UST, UXS1, VAMP3, VAMP5, VASH1, VAT1L, VCP, VGF, VILL, VIM, VIPR1, VPS28, VSTM2L, VWA5A, VWC2, WBP1L, WDFY1, WDHD1, WDR86, WHAMM, WHRN, WNT5B, WSCD1, XPO1, XPOT, YEATS4, ZBTB26, ZBTB40, ZCCHC3, ZDHHC13, ZDHHC14, ZDHHC2, ZDHHC22, ZFP36L2, ZHX2, ZIC3, ZMPSTE24, ZNF138, ZNF146, ZNF155, ZNF217, ZNF22, ZNF282, ZNF311, ZNF341, ZNF350, ZNF398, ZNF449, ZNF467, ZNF558, ZNF584, ZNF599, ZNF629, ZNF672, ZNF677, ZNF71, ZNF74, ZNF787, ZNRF3, ZYX
Column: 41467_2017_1744_MOESM8_ESM.xlsx-Change_in_both_CSDE1_KD_hESCs-gene_id
Caption: transcripts. Besides FABP7 and VIM, transcriptome analysis revealed that the steady-state levels of other 14**5**  Supplementary Data 5

Genes (1251): A1BG, AASS, ABCC4, ABCD1, ABCD3, ABCE1, ABHD3, ACADSB, ACER3, ACO1, ACOXL, ACTA1, ACTA2, ACTR1A, ACVR2B, ADAM8, ADAMTS12, ADAMTS15, ADAMTS16, ADAMTS2, ADAMTS8, ADAMTSL2, ADCY2, ADD2, ADGRB1, ADGRL3, ADGRL4, ADM, ADPRS, ADRA1D, ADRA2B, ADSS2, AEBP1, AGO1, AGPAT3, AGPAT5, AGRN, AGTPBP1, AHNAK, AHSP, AIDA, AIF1, AK3, AKAP1, AKAP12, AKIRIN1, AKNA, AKR1C3, AKT3, ALDH1A3, ALG6, AMIGO2, AMOTL1, ANKRD1, ANKRD24, ANKRD27, ANKRD52, ANKRD65, ANTXR2, AP1AR, AP1M1, AP1M2, AP1S2, APCDD1, APCDD1L, APELA, APH1A, APH1B, APLN, APLNR, APOL2, ARAP3, ARC, ARHGDIA, ARHGEF19, ARL5A, ARL5B, ARPC5L, ARSI, ARTN, ASB13, ASPH, ASS1, ASXL1, ATAD5, ATCAY, ATF7IP, ATP11B, ATP11C, ATP13A3, ATP1B2, B3GALT5, B3GALT6, B3GAT1, B3GNT2, B3GNT3, B3GNT7, BAP1, BBLN, BBS10, BBS9, BCAM, BCAS3, BCHE, BCL6B, BCL7C, BET1, BET1L, BEX1, BGN, BHLHE40, BHLHE41, BICD1, BLACAT1, BMP4, BMP7, BMPR1A, BRINP1, BSPRY, C11orf58, C1QL1, C1QL2, C1QTNF12, C1QTNF6, C1orf210, C1orf226, C21orf91, C2CD4B, C2CD4C, C2CD5, C5orf58, C9orf40, CA14, CA4, CABIN1, CABLES1, CACNG4, CALB1, CAMK2D, CAMK2N1, CAMK2N2, CAMKMT, CAPN6, CARD11, CASK, CAVIN1, CAVIN3, CAVIN4, CBLC, CBR3, CCDC152, CCDC85B, CCKBR, CCL26, CCM2, CCN2, CCND2, CCNJL, CCNYL1, CCSAP, CD164L2, CD24, CD248, CD2AP, CD4, CD55, CD70, CD82, CD9, CDA, CDC42BPA, CDC42BPG, CDC42EP1, CDC42EP2, CDC50A, CDC50B, CDC73, CDCP1, CDH1, CDH10, CDH2, CDH6, CDH8, CDK1, CDKN1B, CDR2L, CEBPD, CEBPZ, CEMIP2, CENPB, CENPQ, CER1, CFAP97, CFD, CGGBP1, CGN, CGNL1, CHCHD2, CHGA, CHML, CHMP2B, CHMP5, CHP2, CHST2, CHST7, CHSY1, CIMAP3, CITED2, CLDN12, CLDN23, CLDN3, CLDN4, CLIC4, CLIP2, CLU, CMTM3, CNFN, CNN1, CNTFR, CNTNAP2, COCH, COL1A1, COL1A2, COL23A1, COL2A1, COL5A1, COL5A2, COL8A1, COL9A2, COL9A3, COLGALT2, COMMD8, CORO2B, CPNE2, CPNE7, CPQ, CPXM1, CPZ, CRABP1, CRABP2, CREG1, CRIPTO, CRIPTO3, CRTC3, CRYBA4, CRYBB1, CSDE1, CSF1, CSGALNACT2, CSNK1D, CSPG4, CST1, CST6, CTIF, CTSH, CTSK, CTSV, CUX1, CXADR, CXCL14, CXXC5, CYB561, CYCS, CYGB, CYP26A1, CYP27A1, CYP2S1, CYRIA, DAB2IP, DACT1, DAPK3, DARS1, DAZL, DBNDD1, DCHS1, DCLK1, DCP2, DCXR, DDIT4, DDX21, DDX3X, DEK, DEPDC1B, DESI2, DEXI, DGAT2, DHRS3, DHTKD1, DIAPH2, DISP1, DLK1, DNA2, DNAJB14, DNAJB5, DNAJC10, DNAJC15, DPEP1, DPEP3, DPPA2, DPY19L4, DRAM2, DRAXIN, DRD4, DSC2, DSCC1, DSG2, DUSP16, DUSP5, DUSP6, DYSF, E2F1, ECHDC3, ECT2, EDN1, EFNB1, EFNB2, EIF2AK2, ELK3, ELMO1, ELMO3, ELOVL1, ELOVL4, ELOVL5, EMB, EMC10, EMILIN1, EMP3, EMX1, ENPP5, ENTPD2, EPHA2, EPHA4, EPHB3, ERLIN2, ERMP1, ERO1A, ERVH48-1, ESF1, ESYT2, ETAA1, ETNK2, ETV4, ETV5, ETV6, EVA1B, EXOSC4, EXT1, EXTL3, F2RL1, FA2H, FABP5, FABP7, FADD, FADS3, FAM110A, FAM131B, FAM131C, FAM168B, FAM199X, FAM20C, FAM229B, FAM241B, FAM3C, FASN, FAT3, FBLIM1, FBLL1, FBN1, FBXL19, FEM1A, FERMT2, FEZ1, FEZF1, FGF18, FGF19, FGF2, FGFR1OP2, FGFR2, FGFR3, FGFR4, FILIP1, FKBP10, FLI1, FOCAD, FOLR1, FOSL1, FOXB1, FOXH1, FOXI3, FRAT2, FRMD4A, FRZB, FSCN1, FST, FXYD6, FZD2, FZD5, FZD7, FZD8, G2E3, G3BP2, GABRB3, GABRP, GADD45G, GAL, GALM, GALNT1, GALNT10, GALNT12, GALNT18, GALNT3, GAS6, GATM, GBX2, GCC2, GCNT1, GDF15, GJA1, GLO1, GLT1D1, GLTP, GMFB, GNA12, GNA13, GNA14, GNG10, GNG11, GNG2, GNG4, GNPNAT1, GNPTAB, GOLIM4, GOLPH3, GOLT1B, GPC3, GPC4, GPC6, GPN3, GPR143, GPR153, GPR160, GPR161, GPR3, GPR63, GRB10, GRHL2, GRM4, GRPR, GSDME, GSN, GSTO1, GTF2A1, GTF2E2, GULP1, GXYLT1, GYPC, H1-0, H2AJ, HACD1, HCN4, HDAC7, HELLS, HENMT1, HESX1, HGSNAT, HIPK1, HLA-DQB1, HMOX1, HMX2, HNRNPDL, HOOK1, HPDL, HRH2, HS3ST4, HS6ST1, HS6ST2, HSD17B12, HSPA13, HSPA1A, HSPB8, HTR1D, HTRA1, HTT, HYAL1, IARS2, ID1, ID2, ID4, IDO1, IER2, IER3, IER5, IFITM1, IGDCC3, IGF2BP3, IGFBP2, IGFBP4, IGFBP5, IGFBP7, IGFBPL1, IGSF21, IKBKB, IL17RD, IMMP1L, IMPA1, IMPACT, INKA1, INPP5F, INPPL1, INSR, IP6K1, IP6K3, IQGAP1, IQSEC1, IRF2BPL, IRX1, IRX2, ISG15, ISLR, ISLR2, ITGA3, ITGA5, ITLN2, ITM2B, ITPKB, ITPRIP, JADE3, JAKMIP2, JOSD1, JPH4, JRKL, JUN, JUND, KAZALD1, KCNF1, KCNG3, KCNJ4, KCNK1, KCNK12, KCNK17, KCNK6, KCNMB4, KCNS3, KCTD15, KCTD20, KCTD6, KDM6A, KIAA1217, KIF1A, KIFC3, KIRREL1, KIT, KLF11, KLF15, KLHDC7A, KLHL15, KLHL23, KLHL4, KLRG2, KNDC1, KPNA3, KRAS, KRT19, KTN1, L1TD1, L2HGDH, LAD1, LAG3, LAMA5, LAMP2, LAPTM4B, LARGE2, LAYN, LBR, LCN10, LDHD, LGALS1, LHFPL6, LHX5, LIMD2, LIMK1, LIN28A, LITAF, LMAN1, LMO1, LPAR6, LPL, LRATD2, LRFN3, LRIG2, LRP10, LRP4, LRP8, LRRC40, LRRC55, LRRCC1, LRRN1, LRRN2, LSM10, LTB, LUZP2, LY6E, MACROH2A1, MAD2L1BP, MAGT1, MAL2, MAML1, MAML3, MAN2A1, MAP1B, MAP3K11, MAP4, MAP4K3, MAP7D1, MARCHF3, MARCHF6, MARVELD1, MARVELD2, MARVELD3, MAST2, MCHR1, MCRIP1, MDFI, ME2, MED12, MED14, MED6, MEGF8, MFAP4, MFGE8, MFSD6L, MGAT5B, MGST1, MIEF1, MIS18BP1, MLPH, MMP14, MMP17, MMP2, MMP25, MMP9, MOB3B, MPHOSPH6, MRC2, MRPL57, MRS2, MSANTD3-TMEFF1, MSN, MSRB2, MSX2, MT1E, MT1F, MT1G, MT1H, MT1X, MT2A, MTARC1, MTDH, MTX3, MVB12B, MXD4, MYCN, MYF6, MYL7, MYO1D, MYO6, MYO9B, N4BP3, NAMPT, NBPF1, NCBP2AS2, NCOR2, NDRG1, NEBL, NECTIN3, NEFL, NEFM, NES, NFKBIE, NGF, NHLH2, NHSL2, NMI, NODAL, NOP56, NPAS1, NPFFR2, NPPB, NPR1, NPTX2, NPW, NPY1R, NR6A1, NRP2, NSG1, NT5DC1, NTF4, NTM, NTS, NUFIP2, NUS1, NXPH4, NXT2, OAF, OBSCN, ODC1, OLFML3, OLIG1, OPN3, OPRL1, ORAI2, OSBPL8, OSCAR, OTULINL, OTX2, P2RY1, P3H2, P3H4, P4HA1, PABPC1, PABPC3, PACS1, PAIP2B, PALD1, PALM3, PAMR1, PARD6A, PARVA, PAWR, PCDH18, PCDHGC3, PCMTD2, PCNX3, PCP4, PCSK9, PCYOX1, PCYT1B, PDE4B, PDGFB, PDGFRB, PDIA6, PDLIM1, PDLIM3, PDP1, PDS5A, PDZD8, PEA15, PEAK1, PELI2, PERP, PEX6, PGBD5, PGLS, PGPEP1, PGRMC2, PHACTR2, PHC2, PHETA1, PHETA2, PHLDA1, PI4K2B, PIGV, PIK3R2, PIK3R3, PIM1, PIP4K2B, PIR, PKDCC, PKIA, PKN2, PKNOX2, PKP3, PLA2G4C, PLAU, PLCL2, PLEKHB1, PLEKHB2, PLEKHG4B, PLEKHM2, PLEKHO1, PLIN2, PLP1, PLPP1, PLPP3, PLS1, PLXND1, PML, PNMA6A, PODXL, PPAT, PPIC, PPID, PPP1CC, PPP1R14B, PPP1R18, PPP1R1A, PPP1R2, PPP1R3B, PPP1R3F, PPP1R9B, PPP2R2C, PPP2R5B, PRAG1, PRDM14, PRDX3, PRDX4, PRELID3B, PREX1, PRIMA1, PRKAR2B, PRMT2IP, PROS1, PRPS2, PRRX2, PRSS8, PSAT1, PSKH1, PSMC3, PSMD10, PTAR1, PTCH1, PTGES3, PTGFRN, PTH2, PTN, PTPN13, PTPN14, PTPRJ, PTX3, PVALB, PXDC1, PXYLP1, PYDC1, QKI, R3HCC1, RAB17, RAB20, RAB22A, RAB28, RAB31, RAB32, RAB38, RAB3C, RAB5A, RABGAP1L, RABL6, RAP1GAP, RARA, RARG, RARRES2, RASD1, RASSF7, RAX, RB1CC1, RBBP8, RBM12B, RBM15B, RBM47, RBP7, RBPJ, RC3H2, RCN2, RDH8, RECK, REEP4, REEP5, REEP6, REPIN1, RESF1, RET, REXO1, RFC3, RFXAP, RGP1, RGS10, RGS3, RHBDD2, RHBDF1, RHOB, RHOH, RHOU, RHPN2, RIC8A, RIMOC1, RIN1, RLN2, RNASET2, RNF11, RNF138, RNF168, RNF187, RNF212, RNF24, ROR2, RPIA, RPL39L, RPTOR, RRBP1, RSAD1, RTL5, RTN3, RUMY4, RYBP, RYK, S100A11, S100A13, S100A16, S100A6, SALL4, SAMD10, SAMD4B, SAMHD1, SAP18, SARDH, SCAF1, SCAMP1, SCAND1, SCGB3A2, SCNN1A, SCRN2, SDC2, SDC3, SDHAF1, SDSL, SEC23A, SELENOF, SELENOP, SEMA3A, SEMA4A, SEMA4C, SEMA4D, SEMA5B, SEMA6A, SEMA6C, SEMA7A, SENP2, SERAC1, SERINC1, SERINC5, SERPINB1, SERPINB9, SERPINE1, SERPINF1, SERTAD1, SESN2, SESN3, SF3B4, SFN, SFRP5, SFXN5, SGCB, SGK1, SGPP1, SH2D3C, SH3GL2, SH3PXD2B, SHANK3, SHISA2, SHISA3, SHROOM3, SINHCAF, SIRT1, SIT1, SIX3, SIX6, SKA3, SKIC3, SKIDA1, SLC11A2, SLC12A7, SLC16A1, SLC16A10, SLC17A9, SLC19A2, SLC22A23, SLC25A13, SLC25A36, SLC25A4, SLC2A14, SLC30A1, SLC30A3, SLC30A6, SLC30A7, SLC35A4, SLC35A5, SLC35F2, SLC36A4, SLC38A1, SLC39A10, SLC39A8, SLC43A2, SLC45A3, SLC4A8, SLC52A3, SLC66A2, SLC6A15, SLC71A1, SLC7A2, SLFN13, SMAGP, SMARCA4, SMC5, SMG1, SMIM1, SMIM13, SMIM15, SMIM3, SMTNL2, SNAI3, SNAPC1, SNN, SNPH, SNX2, SNX25, SNX4, SNX6, SOCS7, SOWAHC, SOX2, SOX21, SOX3, SOX8, SOX9, SP5, SPART, SPATA18, SPATA20, SPATC1L, SPIN1, SPINK5, SPINT1, SPINT2, SPMIP5, SPPL2A, SPRED2, SPRY1, SPRY2, SPRY4, SPSB4, SPTBN4, SPTLC1, SPTSSB, SRGAP2, SRRD, SSC4D, SSH3, SSR1, ST14, ST3GAL2, ST6GALNAC5, STAM, STAT5A, STEAP3, STK26, STK40, STMN3, STOM, STON2, STRA6, STRBP, STT3B, STXBP3, SUCLA2, SULF1, SUZ12, SVIL, SYN3, SYP, SYT11, SYT7, TAC3, TADA1, TAOK2, TBC1D16, TCEA1, TCERG1L, TCF7L1, TDRP, TENM3, TENT5B, TEP1, TERF1, TESK1, TET1, TFAP2C, TFDP1, TFE3, TFF3, TFPI2, TFRC, TGFBI, TGFBR1, TGFBR3L, THY1, TICRR, TLE1, TLL2, TLNRD1, TM2D1, TM4SF1, TM9SF2, TM9SF3, TMA16, TMC4, TMED2, TMED7, TMEM106B, TMEM125, TMEM128, TMEM151B, TMEM158, TMEM160, TMEM190, TMEM200A, TMEM200B, TMEM209, TMEM38B, TMEM41B, TMEM54, TMEM61, TMEM63A, TMEM64, TMEM87B, TMEM88, TMEM92, TMEM98, TMPRSS2, TMT1A, TMTC1, TMTC2, TMTC3, TMX1, TNFAIP1, TNFRSF10B, TNFRSF19, TNFSF9, TNIK, TNKS2, TNNC1, TNPO1, TOB1, TOLLIP, TOM1, TOMM34, TOMM40L, TP53, TP53I11, TPBGL, TPGS1, TPM1, TPST2, TRAM1, TRAM1L1, TRDN, TRIB1, TRIB2, TRIB3, TRIM22, TRIM24, TRIM56, TRIM71, TRNP1, TRPC6, TRPM7, TRPV4, TRUB1, TSHZ3, TSPAN2, TSPAN6, TTC9, TUBB4A, TUNAR, TWIST2, TWSG1, TXNDC16, UBA2, UBA7, UBALD2, UBE2D1, UBE2T, UFL1, UGP2, ULK1, UNC13A, UNC93B1, UROD, USO1, USP3, USP44, USP54, USP9X, UST, UXS1, VAMP3, VAMP5, VASH1, VAT1L, VCP, VGF, VILL, VIM, VIPR1, VPS28, VSTM2L, VWA5A, VWC2, WBP1L, WDFY1, WDHD1, WDR86, WHAMM, WHRN, WNT5B, WSCD1, XPO1, XPOT, YEATS4, ZBTB26, ZBTB40, ZCCHC3, ZDHHC13, ZDHHC14, ZDHHC2, ZDHHC22, ZFP36L2, ZHX2, ZIC3, ZMPSTE24, ZNF138, ZNF146, ZNF155, ZNF217, ZNF22, ZNF282, ZNF311, ZNF341, ZNF350, ZNF398, ZNF449, ZNF467, ZNF558, ZNF584, ZNF599, ZNF629, ZNF672, ZNF677, ZNF71, ZNF74, ZNF787, ZNRF3, ZYX
Column: 41467_2017_1744_MOESM8_ESM.xlsx-Change_in_both_CSDE1_KD_hESCs-gene_short_name
Caption: transcripts. Besides FABP7 and VIM, transcriptome analysis revealed that the steady-state levels of other 14**5**  Supplementary Data 5

Paper: PMC5682285 (part 1 of 3)
